Paper: PMC5138099
Source: Rummagene, which extracts columns of genes from supplementary tables. Genes are given as human symbols even where the study used another organism, and not in the table's order.

Column: v1.xml-Table_1-Symbol
Genes (11): EEF2, EEF2K, HNRNPA1, HSPD1, MAP4, NDRG1, PCNP, PRPF31, PTMA, SAFB2, SARNP
